Gene lists read by software from the paper's tables and supplementary files (Rummagene). Names were converted to human gene symbols, whatever the organism studied; row order is not kept.

Genes (6): BCL2 KIT KRAS MYC RET VEGFA
Column: mmc1.docx-0-DNA
Caption: Multimedia component 1

Paper: PMC10201667
